Paper: PMC8193764
Gene lists read by software from the paper's tables and supplementary files (Rummagene). Names were converted to human gene symbols, whatever the organism studied; row order is not kept.

Column: mmc4.docx-0-Gene_Name
Genes (19): B2M C21orf91 CARD16 CASP1 CCNA1 CLIC4 ELOVL7 GCA GCH1 H2AC14 H2AC19 H2AC21 H2AC7 IFI27L1 LOX PLAAT2 SQOR TMEM92 TRIM25

Column: mmc2.docx-0-ABCD1
Genes (20): AZI2 C6orf62 CNP DHX58 FGD6 GMPR H2AC21 IFNE LAP3 MASTL NCOA7 PARP14 PLAAT2 PSMA6 RNF19B SLC15A3 STAT2 TNFSF10 TRIM26 WDFY1

Column: mmc2.docx-0-ACE2
Genes (20): B2M CARD16 COL16A1 DTX3L FRMD3 GPT2 HLA-A HSH2D IGFBP4 LGALS3BP MMAA NMI PARP9 PSMB8 RTP4 SLC16A1 TAP1 TNFSF13 TRIM69 ZBP1

Column: mmc2.docx-0-ADAMTSL3
Genes (19): BCL2L14 CSAG1 ELOVL7 GBP1 GTPBP1 HLA-B HSPB9 IL15 LGALS9 MOV10 NRG2 PDCD1LG2 PSME2 S1PR2 SLC25A28 TDRD7 TOR1B TYMP ZFYVE26

Column: mmc2.docx-0-ADAR
Genes (20): BLZF1 CASP1 CSAG2 ETV7 GBP3 HDX HLA-C HTR2B IL15RA LGALS9C MUC13 NUB1 PHF11 PTAFR SAMD9 SLC8A2 TLR2 TRAFD1 UBA6 ZNF618

Column: mmc2.docx-0-ADPRHL2
Genes (20): BRIP1 CALHM6 CCNA1 CXCL16 GBP4 HESX1 HLA-E IDO1 IL4I1 LMO2 MYD88 NUPR1 PLSCR1 PTPRR SCARB2 SP100 TLR3 TREX1 UBE2L6 ZNF620

Column: mmc2.docx-0-APOBEC3B
Genes (20): CD274 CYP21A2 FANCA GCA H2AC7 HLA-F IFI16 ISG20 LOX MYH7 OPTN PML RBCK1 SCO2 SHFL SPATS2L TMEM140 TRIM21 UNC93B1 ZNFX1

Column: mmc2.docx-0-APOL4
Genes (19): C21orf91 CHMP5 CYP2J2 FAS GCH1 H2AC14 HLA-G IFI27L1 KCNE4 LPAR6 N4BP1 PANX1 PNPT1 RBMS2 SECTM1 SQOR TMEM62 TRIM22 VAMP5

Column: mmc2.docx-0-APOL6
Genes (19): C3orf38 CLIC4 DCLRE1C FBXO6 GLRX H2AC19 HFE IFI35 KLHDC7B LYSMD2 NAT8 PARP12 PPP2R2A RNF114 SHISA5 STARD5 TMEM92 TRIM25 WARS1
